Paper: PMC8903708
Gene lists read by software from the paper's tables and supplementary files (Rummagene). Names were converted to human gene symbols, whatever the organism studied; row order is not kept.

Column: 13046_2022_2276_MOESM1_ESM.xlsx-D_VS_G_p005fc2-Unnamed_50
Caption: change > 2; 2899 upregulated and 3040 downregulated circRNAs in IgD MM; Fig. 1B; **Supplementary differentially expressed genes**  Additional file 1
Genes (2333): PMEL HAUS8 CREBZF TMEM238 CACNA1H BPIFB2 IL13RA1 COP1 NRCAM XRCC5 PFAS ANKRD52 USP32 GEMIN5 INTS1 SIGIRR DUSP3 ZC3HC1 STRIP2 TMED7 PLEKHH2 AMOTL1 PHLDB1 SCD PRRC2B ANK1 MTMR11 ARAP1 TAF11 RELCH CHKA MFAP2 CPSF1 WDR19 NCOR2 TESC PIP5K1A NCAPG2 ILKAP ABCD1 DUSP23 HAVCR1 RHBDL3 USP5 ERCC6L2 IFI30 TTLL13 SLC6A2 MYH15 SCAF4 GNG8 AAAS FAAP24 MRPS6 ST6GALNAC6 APP VWDE PLEKHA6 NRSN2 TSLIG3C ITGA3 LAMA3 VIPR2 TTC28 SASS6 HSPH1 ARMC9 ZDBF2 METTL21A ADAMTS15 INTS11 MEST PRKDC ARHGAP12 GGA2 SIDT2 SRGAP1 PAN3 TMEM184B PDCD2 TARBP1 KIAA0930 NOX4 NBPF11 ELL HIP1R SAMD4A RPS6KA5 GPCPD1 SERINC2 TBP DOCK1 ESRRB GPC6 KRT34 RBM10 SLC47A1 CDK16 STAC3 VWA5A TNRC6B RUVBL2 SS18L1 MTHFD2 UNC13D MUC16 ARID1B ADGRB2 OXA1L PLXNB2 ANP32A WWC1 ZNF717 ARFGEF2 ITGAL ITPRIPL2 NID2 ARHGAP15 PITPNA CPLX2 PTGES3 NUCB2 MCC GORAB GAREM1 UBE2L6 TMEM94 RASGEF1A ARL2BP UNC13C SHROOM2 CCNL2 PSPC1 ABL2 UBA7 CDK12 MLXIPL IL6ST MYO15B SBF1 KIFAP3 ARPC5 UBAP2 NUP85 NPHP4 KRT6B MARK2 EFHC1 ZDHHC24 IQGAP2 EVA1A DDX55 PLD1 NSL1 ATP6V0C TAF5L PACC1 FBLIM1 KDM1B ITCH HACL2 HOMER1 WDFY2 DENND2D GCN1 MFSD12 PLEKHG2 COL15A1 CATSPERB ST3GAL5 RASSF7 RTTN MAP4K2 CREB3L2 ARHGAP23 SLC29A3 SPRED2 TAB1 OGT PAN2 TPX2 HMGN4 MT1F ATAD2 PPP1R12B MDM2 ADGRL1 PPDPF RIMS3 MTOR ZNF512 HSPA12A MPP1 WDR54 WNK3 HIP1 EIPR1 SLC25A47 ACAP1 NCKAP1L SFI1 MEGF8 FGFR2 PPIP5K1 LAMB1 CASKIN1 DENND2A PATJ FNIP2 CHD2 CNNM4 MYH10 DOLPP1 CTBP2 COL26A1 TRIM41 MYO18A TSEN54 CCNY IFI27 SUSD1 DHRS1 PGM1 CILK1 MED24 RBCK1 NLRP2 GPR143 ALG8 TRIOBP PEX6 R3HCC1L NOP53 ILF2 ZMYND8 HNRNPL HPS5 FOXJ2 MED1 IQGAP3 RNF40 PTPRG SPG7 RNF213 CDC14B TMEM40 SLBP ELF3 SGSH KSR1 TTLL11 AFDN NET1 PYCARD NRBP1 XPO7 CIITA PRP4K ETHE1 HYCC1 FGR CDR2L SLC29A4 UBAP2L WDTC1 HELZ2 NFIA TSPAN1 ERO1B SKA3 XRCC1 NCLN CORO7 S100A6 EXOC6B SNTG2 PPP1R12C NRP1 RAPGEFL1 PLXNB1 DNM2 UBE3B PRRC2C AGPAT4 CPAP BROX NUCLEOLIN MST1 TCAIM SYNJ1 IGSF9 CAND2 A2M TGFBR3 HDAC4 DDB1 MOCOS NUP35 FLNC NPAS2 INTS8 SLC9D1 LMO7 SPTBN2 POLE ADAMTSL1 ASPHD1 UGGT2 EML6 TRIO MTMR6 BGN AGRN PDSS2 ST6GAL2 ENPP7 RYR1 MAP4K3 MTMR2 SRSF11 BMPR1A MEIS1 SLC23A2 MYO10 SETD5 SAAL1 CLASRP FANCI CALCOCO1 WIPF1 AUP1 MYO9B LPCAT3 DIS3 SRP9 TGOLN2 PAXX FLNA NHEJ1 POLR3E MPHOSPH6 ITGB4 NECTIN2 CENPK CTNND1 SBF2 LIG1 MLLT10 ASAP3 ACOX3 ZC3H12D THBS3 RPL39 CLK2 IGLL5 SF3A1 SLCO4A1 TRAPPC9 SRRM1 RNF31 PPP6R3 TNFRSF11A TPM4 USP3 ADCY7 THOC6 BRI3 THOP1 ITPR3 DECR2 KRT16 SCAF8 CENPO DCAF1 TADA1 RBMS2 CLCN6 BCL2L12 TRAK1 POLR2J3 IFTAP VDAC2 C16orf96 KRT8 GAB2 FAM114A2 ERBB3 RNF214 UROD CDCA8 THUMPD3 PPP2R1A POM121 FSTL3 FADS3 PTPN13 TRRAP LPIN1 ANO6 CDK14 KATNAL1 PLPP1 BMPR2 BTBD10 PRPF6 NEURL4 MFF SSH3 XPO6 RPTOR ACTL8 SLC12A3 NFXL1 ACER2 MAMDC4 BTAF1 EIF4G1 HDGF HADHA PNISR SLC5A3 FADS2 VPS9D1 ANKMY1 SLC9A8 CDCA2 TMOD3 CRTC1 CFAP251 FAM193B NKAIN1 ZNF551 VAC14 MED20 NAA16 PPP3CC WDFY3 RBSN LY6D SMYD3 SKI APLN OPLAH MYCBPAP AGFG2 HSD17B10 GPATCH2 ATP8A1 SLC29A1 FBXW8 CCAR2 KCTD17 FASN MTFR2 PCNX2 PPP4R1 ZC3H11A SLF1 ABCC3 DYNC2I1 ABL1 ZNF260 SH3BGRL2 BNC2 FCGBP CREB1 HP1BP3 TMSB15B LSP1 AANAT JUP UBE4B UNC93B1 PIKFYVE SEC23B MAP3K6 PHC2 LPP SAMD11 TRIM28 TBC1D16 PHC3 ETS1 PACS2 ODAD2 SMNDC1 APLP2 SLFN5 CDHR2 KRT6C KLF12 EPHA8 SPOCK1 PLXNA2 SPATS2L LRRC28 NUP107 DNAJB4 COPB1 FRY SNCAIP MPRIP OSGEP SWI5 MRM2 SLC7A7 WDR55 HECTD4 SUCO USP9X VPS53 NFKBIZ JCAD CDH15 ZNF343 LUC7L3 ACACB PINK1 VPS16 ZNF254 SCAI ABHD14B CLEC17A BACH1 NACC1 SPN NBPF1 LAPTM4B THOC1 SHROOM3 MLLT6 ESYT1 PSAT1 MYO1G SLC67A1 MAPK12 SLC38A5 SYNJ2 SEC24D JDP2 DCTN1 PYGL COL4A5 CRISPLD2 DCBLD2 DTL AFG2A SIN3A CLIP2 BMP6 CCDC7 CCNF SLC16A7 THBS2 SFR1 MICAL3 COG3 BAIAP2 RERE LARP4B GPAT2 CACNB1 ALDH7A1 IDH3A MTFR1 ELF1 IFT88 MCRS1 CERS6 MCM4 SIPA1 PCK1 ATP9B ZNF492 CASP9 MACF1 IFI6 TMEM131L HIPK2 TUB SHKBP1 RPL35A SUN1 SPEN STING1 HGS ADCY2 DOP1B TTC17 SETD3 TNIK TTI1 ARMH3 PNKP PHKA2 LENG8 COL12A1 SRP54 SERINC5 ESYT2 ACOT11 RNF144A CLSTN3 AFAP1 WWOX NAV1 PLK4 TBC1D13 HSPG2 ARID5A CD47 CAMK2G FMN1 MUTYH MAP4K4 ATP5MC2 N4BP2 ACAT2 MYH9 ATP11C IKZF1 GGNBP2 NOTCH2 WNK2 EZH2 ARHGEF10 ACSF2 MAN1B1 SLC13A5 CAPN12 CRIP2 ABTB1 TELO2 NLRP1 TMCO1 LIPE CYRIB MMP2 P4HTM COX6B1 SMYD4 MVD SRBD1 PISD PC RAI14 SPRED3 PIEZO1 ATAD3B PDE4B HK2 CELSR2 KMT2C ARMC2 CIB2 TBCK NBEA FBXL15 TAF1 MCOLN1 AKT2 MED4 THRAP3 NUP98 LATS2 PPOX TEAD1 NTRK2 AKR1E2 GBA1 MLLT3 NDUFS4 LAMA1 TMBIM6 PCDHGB6 NPM3 DDX17 CLVS2 TADA3 DHX34 SPPL2A AIRIM CTIF MAPK8IP3 MCF2 TMEM131 WDR27 C19orf44 FADS1 LILRA5 APMAP AP1G2 DNMBP SH3RF2 PHLPP2 MBTPS1 TMEM63A IARS1 CSNK2A1 RBM22 HNRNPK GOLM1 SHC2 SCAPER MAP1LC3A PAPPA GJB3 FARP1 CGA PPP1R15A MYO1C EDC4 ABLIM2 DST KPNA1 GGT7 ADAR PLXNB3 ZNF697 ARFGEF1 TMEM25 ZFYVE1 NELFA SEMA5A ALAD HDAC1 PPP2R2D ME2 NEK3 INTS3 PGPEP1L NAE1 PALM2AKAP2 FGFRL1 AHI1 YARS1 MBNL3 MYO19 THNSL2 SEC31A NASP EIF4E3 TMEM181 FAM193A NR1H3 TRIM9 NECAB3 TRMT11 ATAD1 EPHB6 DNAH1 MYOF EEIG1 NID1 KIF15 MYB MIDEAS SH2B2 HSH2D CUEDC1 GOLGA3 UBIAD1 AGAP1 RUNX1 LRP1B TRA2B GAL3ST1 SQOR ZNF428 SCN3B AP1M2 SIM2 NIT1 CENPU GPLD1 SNX9 PXDN METTL15 UHRF1 PAXIP1 COL6A1 AK5 FUBP3 YME1L1 CXCR4 HYCC2 WNK1 CHIC1 POLR3C TMEM220 SH3BP2 SLC43A2 CALN1 TMEM39A MAP4K1 SNRNP200 FBN1 PCK2 ADGRB1 ARID4B PRRG1 GUK1 IL36R AQP10 DCBLD1 DOCK2 CCNB1IP1 PTPRH MTFR1L SUPT20H NUP214 PYCR1 TTC19 DACH1 LAMP2 TONSL D2HGDH CAPRIN2 BSCL2 PITPNM1 HYAL1 SPSB1 CLIC2 DDIT4 KIF11 ANKRD50 SPIDR TRIP12 FOXK2 PIK3C2B BPTF POLG2 PRKG1 TGFA NUDT21 CEP170B CACHD1 PSMB2 GPR108 NUP133 MYO9A ZC3H13 NUP205 KANSL1 XPR1 TPCN2 SPART TLE4 ZMYM2 IGF1R HID1 GPSM1 ARF3 ACBD4 PTK2 TOM1L1 USB1 EZH1 MICU2 STKLD1 SLC26A6 ALG13 CBARP OSBPL10 COL6A3 MAP7 PTPRN2 DNAAF9 DEPDC1B ZNF207 MTHFD1 SGIP1 ANAPC1 ZNF250 PIGU RAD51B PIAS3 SLC43A1 KNTC1 PTPRU IRAK2 OSGIN1 POMGNT1 FAM178B ATXN7 PLOD1 RET ZBTB20 OXCT1 SAT1 ARID2 MIEF1 CARS1 UQCRC2 NIBAN2 CDKL5 MAOA DEPP1 SCML1 RASGRF2 CYB5D1 RHOBTB1 GABPB2 GAPVD1 TLK2 UBR5 CTC1 WAS POGZ BIN1 ANO5 TCTN1 ROR1 LDHB RBBP6 FIG4 PDCD11 DHCR24 FOXP1 TUBGCP3 INPP4A PRSS36 MYCBP2 MTHFSD DNAJA3 ADSS2 SPTBN4 MYBPH RALGPS2 ASAP2 SEMA4G ADAM23 SSC5D ETS2 FUBP1 MPPED2 NELFB STXBP5 CC2D1B CTDSPL2 PAX3 SPRING1 CDAN1 SNRNP70 DENND1B ABCC6 CHD1L FECH PRSS12 NAMPT PNPLA6 CHD4 PRKAR1B GALNT1 PI4KA PIBF1 CAMK1 BCAS3 OAS2 LRIG2 RALGPS1 VWA8 HERC4 RBFOX2 CHCHD10 IL34 SS18 SRRT SLC66A2 HMGB2 PSMD13 USP21 CC2D1A TOP3B BUB1B NAV2 COL5A1 PLEKHA7 DRG1 ZNF462 FGD3 BTBD7 USP36 RBM33 COL7A1 SNAP91 RBM25 TMEM160 POLR2E SPECC1 DENND4B MECR PRDX6 CDC20 TPTE GTF3A SBNO2 MYSM1 PHKG2 COL1A2 PKP1 MAGED1 PIK3C3 TBC1D4 EXOC7 CHST3 DSTYK TLL1 PLXNA1 NIPAL3 LRCH3 LAMB2 RIMS1 RAVER2 DYNC2H1 AGPAT2 USP34 TANC2 POMT1 AEBP2 NVL WDR97 NEK9 TACC3 RBL1 SLC39A8 PIPOX PWP1 HHAT GMDS XPO5 ZNF280D RANGAP1 PTBP2 TTC7B FXYD3 FNDC3A SLC27A4 PDGFRB SRPK2 XKR8 RSRC1 ADCK2 PSEN2 RNF123 ASH1L EME1 DHX35 SHANK3 NBPF9 MYBL2 HEPH SMAP2 BAIAP2L1 BLTP2 CIZ1 NCAPH IFT38 CCDC18 KCNK5 CEP250 GMIP TRNP1 PVR C2CD2 CYFIP2 DKK2 S100A16 SLIT3 PARP2 FAM13B N4BP2L2 CABIN1 ITGA5 NCOA6 CEP83 CHEK2 ASB1 AGXT PTPRB FLVCR1 HEXD EIF2B5 BIRC6 NRDC C16orf54 IVL SLC22A17 ITPR1 ZNF77 RPH3AL ETV5 SATB2 SFXN3 GMPPA SACK1D SETD1A GCLM TMPO KREMEN1 NXPE3 GPC1 GPBP1L1 RAC2 DIAPH3 BTK TRPC4AP SRSF7 CDK4 UPF2 CCN2 GRIP2 PARVA KLF9 HSD17B4 EPS15 SP1 NHLRC3 MLYCD AAK1 DCP1B STK11IP ZFHX3 SLIT2 ABCB6 NUP188 CACNB3 JMJD6 OPTN PIDD1 DKK1 ARHGEF7 IPO13 PRDM15 ZMAT3 LRP5 AFG3L2 RGL2 SPG11 KDM3A HERC5 KCNH1 RAB40C ABCA3 SGSM2 RB1 ADCY6 MAGED4B AUTS2 TMEM209 MRC2 MAP1B GLRX3 KLK5 MPHOSPH9 ADGRV1 DISP3 SP4 ANKRD11 ZDHHC11 PRKCE PHRF1 NR3C1 AGAP9 DAW1 ZKSCAN8 BNIP3L SLC44A2 SMG7 DYNC2I2 DHRS3 NOTCH3 CTSD WRN VGLL4 HABP4 FAT1 HOOK3 RBM23 DCTN4 PITPNM3 SNX25 ITPKC GREB1 KLHL7 PCBD2 STAB1 SORT1 VPS13B HDAC3 HEPHL1 RILPL2 UBR4 CBLC TBC1D1 PGAP6 ENTREP3 MAP3K10 ADGRA3 MORN2 BCL3 NXT1 KLK8 FSTL1 CFAP20DC GDPD5 ZNF215 AGAP5 PDLIM7 HHIPL1 CD27 KDM6B ANKRD27 GK SETDB1 MID2 ACADVL TRPV2 PYROXD2 RABEPK PLPP4 RPS6KA1 CRIM1 TANGO6 SASH3 GET1 PTPRD SOAT2 CDKL1 MAFG SERPINF2 MLKL EP300 FGFR4 TMEM164 PLA1A TNKS ORC1 ANKRD10 DHX57 CRYAA KLHL2 GATAD2A C1RL EIF3C MKNK2 MTG1 TOX2 SMURF1 EP400 ASAP1 CHN1 TM2D1 RFX2 SCAMP5 DENND5A CRIP1 PCNX3 TP53BP1 DROSHA MAGI3 RGS10 ZFYVE9 FSTL5 MCM3AP MFRP ARHGDIB PELO CAMKMT EPHB4 RHOT2 DIP2A STAR CSTB RBM6 SMAD9 SEMA3F KIAA1217 RGPD8 NTRK3 EML5 CIT CCDC40 RBM26 RASGRP3 SSRP1 DDX56 SPAG5 PKD1 PARD3 SLC5A7 TOM1 EPHA2 SMAD2 CCDC146 SNX5 NRBP2 NFIB PRKD3 HECW1 ARHGEF39 MAP1A RNF185 SLC12A7 SCML2 CEP135 TANK GGT1 ADAMTSL5 SMC1A MTSS2 NFYA ALDH3A1 PILRB RASA4 IFFO2 SVOPL HEATR5B SLC43A3 DEF8 MCPH1 CASK CDC6 ATRN SLC25A3 UBE2T YPEL3 TFRC DYNC1LI2 BZW2 ANKRD36B WDR62 UCHL1 NOL9 NKTR BCLAF1 GPHRA NAPA ECE1 NEBL MSTO1 UTRN RARB NDST1 TF SIPA1L2 CLTCL1 ZDHHC22 SLC12A9 SCRIB TPCN1 RALY HIRA DNM1 EPB41L1 PRPF3 ZNF3 FBXO4 LDLR CYP24A1 TUBA1C TBC1D9 PARP4 PHIP TRPV4 WDFY4 CNTNAP1 ENPP3 DGKH RCBTB1 TNS4 S100A4 TASP1 RFX8 ADAMTS2 AGAP4 ADAM9 RECQL DTX1 NF1 COL5A2 ACOX2 RNF43 KIF22 IGF2BP1 TTC21A KIAA1549L EML2 ADAM33 SNRPN USPL1 BRD9 BOP1 TCP11L2 ZZEF1 TPP2 FLII ZFC3H1 TCN2 PGGHG SLCO5A1 ABCC10 DOK4 PAQR5 CSPP1 UVRAG SIRT7 MBNL1 XPNPEP1 ZCCHC14 LAMC3 MILR1 VPS8 TSNAX USP9Y ADGRG6 MRTFA MYG1 RIC3 HNRNPA2B1 ZP3 TSC2 TINF2 FANCD2 SYT7 SFXN5 POU2F2 SUV39H1 LAMA5 MSH2 HMCN1 STAU2 PABPC1 GPRC5A PTPN14 ELL2 ITFG2 NEB NCAPH2 LNX2 ENO2 KANK1 CCDC117 LYST GOLGA8A SPATA13 FAM149B1 GCKR UBR1 QSER1 TGDS EYA3 SMAD1 SHC1 RUSF1 IL4R IPO9 CLK1 RGS7 PLK2 SLC12A8 AFMID B4GALNT4 XPO4 ATE1 ZFY S100A11 RPS3A HEATR1 NSD3 ZNF608 NFKBIA MAST1 GSTP1 SLC2A9 DPF1 SH2D5 MDN1 CCDC93 SLC35D2 TALDO1 TJP1 CEP350 TFDP1 DONSON NUP58 TCEA3 KIF1A STX16 HEG1 PLA2G4B CACNA1D GPI PGLYRP3 FGFR1 BACE2 ATP2B4 NFKBID SPARC ANO1 MRPL2 NOL6 VMP1 RAB3GAP2 PER2 NABP1 ST14 MRPL45 TIMP3 C2orf68 MZF1 CPA4 PIK3R2 CRAT HDAC8 ANXA7 HERC2 ACAD10 NADSYN1 SLC7A5 FCER2 SNED1 ZNF362 AK4 APOB NPLOC4 PRPS2 RIC8B SLC36A1 PDE4D REEP2 DCAF8 THBS1 JMJD7-PLA2G4B FLVCR2 UBA1 ETV6 CARS2 PLA2G4A TEX264 IPO5 DIS3L2 AHCTF1 DMBT1 GALNT14 DNMT1 LRRK2 SEMA4C ALDH4A1 NPC1 USP20 RABL6 CKMT1A GFPT1 CEP295 TOPBP1 PLEKHM2 MAST3 NFKB1 BRPF3 WDR48 RAD54L2 ATAD2B TMEM132A RAF1 OSBPL2 ACTG2 IVNS1ABP TNPO1 KRT17 SLC35E2B HEPACAM IGF2R VWF TEC LIPG CLTA MAPKAPK2 CALM3 HGSNAT CEMIP NBPF4 ENTPD6 GTF3C1 B4GALNT3 RBBP4 HILPDA RPS4Y1 TAF8 TRPM4 TICRR FCSK GRIP1 ALPK3 CEP112 MX1 NR1D2 RHBDD2 THAP4 ERI3 PFN1 MCTP1 ANKS1A CCDC57 ZDHHC23 HSD17B14 MTA3 GK5 STAT6 WDR75 PLXND1 RAB22A TSSC4 POLD2 PYM1 SMTN LRP6 CACNA1E UBAC2 SRCAP PPL GIGYF2 BLZF1 CPNE7 ATXN2L APBB2 POLB SF3B1 NCOA3 NTN5 CAPZA2 B4GALT1 DDHD2 THSD7A FAXDC2 COMTD1 LSS TMEM205 FANCL DDX5 TLE1 LTBP1 PASK TLE2 ENOX1 INPP5D FBLN2 TAF12 KHDC4 STAT5A ADA ABHD17B PTP4A3 FOXN3 MTCH2 MAGI1 PMP22 APBA1 USP24 HERC1 ECSCR NUAK2 GPX3 EFTUD2 ATP11A INSR BCAT1 ABCB9 E4F1 WIPF3 NR2C2 ACIN1 POLD1 UBR2 C2CD3 YPEL5 SRRM2 KIF18A ZNF335 MYRF RAPGEF1 PCCA L3MBTL4 MRI1 TRIM37 DNHD1 PDIA5 SLC31A1 LUC7L BIVM-ERCC5 DGKD VPS37C STX3 TIMELESS PDGFRL TCEA2 CPSF3 LRRC41 SELENON ACACA GSTM2 NSD1 RABL2A SSBP4 RBM5 RBBP8 SLAMF1 OCRL PLPP3 TRIM11 CPSF6 HCFC1 RAB34 PGC MBNL2 SOX6 CUL7 PLCD3 TMEM268 KIF5A ECD ARHGAP10 TNS1 LRWD1 SUGP2 CASZ1 CPNE5 POLD3 DGKA TTLL5 EPB41L4B ITGA8 SLC22A3 MIER2 SPSB3 HIPK1 DPP9 FBLN1 LRP1 COG7 RPN2 DOCK10 MYLK BUB1 STAMBPL1 CRLF3 MSLN SCN8A RBM39 JAK1 SPOCD1 IRAK1BP1 FKBP15 DGKZ FAM20B TLN2 RPS6KC1 GPR161 SND1 WSB1 RICTOR ASTN2 ATG16L1 TCERG1 STAT3 MTRF1 WNT3 NCAPD2 DENND5B ABCA7 KIF14 KRT14 LTBP3 SMG1 GPATCH2L LCOR FOXN2 CARMIL1 SLC15A2 PRKAB2 SCMH1 HEATR3 RAB11FIP5 ZDHHC4 SH3RF1 INTS6 QTRT1 PIR SLC5A6 ANKS3 CDK19 PLD5 ARSL SMARCAD1 ABLIM1 RAB36 SCLT1 DEPDC5 NAP1L1 SIPA1L3 SH3BP1 SMARCC2 DOCK4 GRIK5 TENM4 CD151 S100PBP ABR PTCD3 SLC12A4 CCM2 PHF19 SEMA6B FOXM1 ANPEP DBNDD1 AGO3 EGFL7 FOCAD ABCC1 VAV1 DGKI WDFY1 STS ENPP1 KDM2A FRYL PFDN2 GNB1 RAB11FIP1 CSGALNACT2 ACVR1 JAK3 PELP1 PDE10A BLK AGAP6 PTK7 CUL4A ABCC5 SH2D3A SPEG OTUD3 MAPK6 SCN9A CELSR1 DAPK1 CPNE2 RBM34 DBN1 AXL TTN ASS1 TRAF7 TANC1 RHPN2 ATF7 SLC38A10 NFE2 CLSPN ARHGAP45 AGO4 CRAMP1 CDK11A SLC2A5 BSG PRELID2 FBXL7 RPS6KA2 MED13L PARP16 DGAT1 GOT1 POLH KIF7 ST3GAL1 PIM3 VPS13D TXNRD1 VN1R1 SAMD4B COL17A1 IFT52 CDC45 WTIP IKBKE ITIH5 SLC3A2 TNFRSF21 ARHGAP42 REV3L USP37 GPR180 DNASE1 HEXA AKAP8 FNDC3B RRP9 PDE3A RMDN2 RRP12 ATXN2 GPR68 BRD1 VSIG10 VAV2 USP48 RGL1 NAF1 CKAP5 ZMYM6 TMEM98 AGTRAP SERPINE1 DOCK3 KRT10 TXNDC11 ANAPC2 NBPF15 PIGN FBXL2 INO80D NR2C1 ARHGEF4 PLXNA4 SCARA3 LRPPRC SMAD5 ENAH NPIPB3 C3 EIF4G3 ARSA DIP2C IRAK1 HSD17B7 PEAR1 MOXD1 NAALADL2 CDH4 RALGAPA2 DDX60L FRAS1 RPS19 IGFBP4 MLH3 ANKRD29 PHLDA3 GSN IQSEC2 ANXA8L1 HUWE1 PCOLCE PPM1M KIF26A GPHRB CBLB PI3 TMTC1 GOLGB1 WASF3 FAM120C PPP1R12A FBXO9 NADK2 CDH1 UCHL5 PRDM14 HNRNPM CHD8 PHGDH SMCHD1 DLG5 SMO BBX LY86 CD55 ST3GAL6 FBXL20 GSTCD ABCF2 MGRN1 PIF1 GLMP SZT2 KLHL42 LY6G5C DNMT3B EIF2D CNTFR GAK LZTFL1 CAPZB CDH3 CDC42BPB LTBP2 MED23 IGDCC3 VPS36 CNTNAP3 ZNFX1 ZFHX4 NSUN2 TBCE PGS1 RBMS3 NCF2 TRIM2 ABI2 L3MBTL1 LGALS3BP IL27RA ANXA8 RAD54L NEK7 KANSL3 STARD7 ABCC2 WDR26 NDE1 EPB41 SLC2A1 CLIP1 CNPPD1 TSPAN4 DNAJA1 TCF4 TBC1D22B MICAL2 PHKB HGF DUOX1 NBPF3 PABPC1L GPS1 ZNRF3 CLASP1 LTBP4 STK39 SNX27 WDR76 UBE2E3 CIC GYS1 NLRP14 CS BANP FBN3 NECTIN3 HEXB SEC62 NR2F2 PRR5-ARHGAP8 JARID2 STX1A TNFRSF19 RNPEP ANKFY1 KPNB1 RAPGEF4 TMEM63B UNC5B COPS7A CCNC TPR CDK15 C17orf107 AP1G1 ATP8B1 RABL2B DENND3 CDC16 VPS45 IL6R COX5A FARP2 ZDHHC12 PDIA3 DIMT1 PA2G4 SLC25A25 DNAAF5 COL11A1 PCDH1 GALK1 NOL12 PFKFB4 DLC1 NCOR1 MTCH1 NBPF10 VWCE PTAR1 TTC3 COL4A1 UTP4 GYG1 TNS2 DZIP1L CCBE1 ALS2CL CEP97 NPAT PTPRK ADAMTS9 GSTT1 CADPS2 P2RX1 CEP89 ZNF43 NOLC1 KATNB1 FCHO2 CCDC51 CEP128 PHACTR2 ADAMTS4 XYLT2 TRNAU1AP UBA52 XK ATG2A FUOM COL1A1 UBA2 SMARCAL1 TNC EMC1 CAMKK1 MAMSTR ZRANB2 PDE4DIP ARHGEF10L HNF1A VPS33B SPC24 MYO1E ADCY1 PTOV1 PTPRF B4GALT5 MED16 TYW1B ESRP1 SMAD6 ALG9 ARVCF PTPN18 MACROH2A1 PHLPP1 TXNDC16 EML1 GRIPAP1 RAPGEF2 PCF11 GSTO1 SLC7A1 HSPA9 WDR5 TRIB3 LSR SPIRE2 UNC45A GNL3 HECW2 ASNS DCAF15 ZDHHC14 KLF3 NAV3 QTGAL PKN3 DUS2 SEC13 SERPINE2 RRAGD POLQ CHD9 PIK3R6 COL4A2 HMG20B MRPL53 BACE1 MTUS1 LRP4 ELK1 OCA2 RNF166 KDM5B HOXA9 NFS1 PIP5K1C ADAM19 VCPKMT ZNF862 REV1 LMNB2 AKT3 ARRDC2 ZDHHC9 ACP3 HECTD1 DDX11 PMEPA1 RPS19BP1 SUPT6H MEIS2 IGFBP5 PPP1R16A ACER3 CEP192 STARD9 AGO2 ATP8B3 URB1 SNTB2 COL4A3 UBQLN4 BLTP1 ANKRD44 IKZF2 ZSWIM8 AP2A1 DGCR8 SH3RF3 HIBCH UNC13B CRIP3 FN1 TIMP2 STRN WDPCP ABTB3 PHC1 CHD7 STXBP1 APEH YPEL1 SLC6A9 DOCK5 CLIP3 SNX3 PKD1L1 CLEC16A TRMT44 DENND4C ATP5MF-PTCD1 SHANK2 BRWD1 VEGFC STAC SHPRH EGFR INTS15 CDH23 EBF1 FANCA ARHGEF17 KRT18 SLC1A5 GRB10 TMEM237 RFT1 ARHGEF12 MPP2 MET ZNF710 PDE8A NNT ZNF280C PLEKHF2 ALOX15 KLHL20 TAP1 SELENOW ELMOD3 PREX1 COL6A2 NUP155 RNF207 NSUN6 AFF4 OBSCN RGS3 ALKBH3 ZNF358 PRDM4 SNX29 TNPO2 UBAC1 COL3A1 HPS4 MTMR3 NPEPPS HSPBAP1 SLC50A1 TVP23C-CDRT4 ZFP14 TIPARP GATAD2B CKMT1B FBXO24 TOM1L2 KIF18B KATNIP INTS9 POPDC1 RPAP1 TMEM8B SFMBT1 RAB11FIP3 TOGARAM1 ANO2 FBRS CASTOR2 FSCN1 TBC1D30 ZC3H4 AMT MDM4 CEP164 GABRE SUCLG1 KDM6A PSMD7 SH3PXD2A FBN2 SCUBE3 FAM13A FHIP2B CAPN3 SLC35H1 SLC35D4
